Paper: PMC3841575
Source: Rummagene, which extracts columns of genes from supplementary tables. Genes are given as human symbols even where the study used another organism, and not in the table's order.

Column: main.nxml--Transcription_factors_for_reprogramming
Caption: (Takahashi et al., 2007) and Thomson in Madison, Wisconsin, USA (Yu et al., 2007) (**Table 1**)  Transcription factors commonly used in somatic cellular reprogrammingKLF4C-MYCOCT4SOX2NANOGLIN28
Genes (5): KLF4, SOX2, LIN28A, POU5F1, NANOG
